Paper: PMC9705160
Gene lists read by software from the paper's tables and supplementary files (Rummagene). Names were converted to human gene symbols, whatever the organism studied; row order is not kept.

Column: IWJ-19-2191.nxml--Level_of_injury
Caption: study, and eleven of them were recruited, completed, and analysed for this study. Table **1**  Demographic and spinal cord injury information of all participantsT3T4T12T2L1C5C4
Genes (6): C4A CD6 CYRIB C5 CD4 SLC25A5
